Source: Rummagene, which extracts columns of genes from supplementary tables. Genes are given as human symbols even where the study used another organism, and not in the table's order.

Genes (36): TLK1, CYFIP2, NSUN2, ASAP1, EHMT1, TRAPPC6A, DNMT1, ENO1, GLS, ARHGEF28, LMTK2, NCOA3, MMP2, FOXK2, HIPK3, ITGA7, PTK2, MUC16, FGFR1, CEP128, CCNB1, COL1A1, CRIM1, FNDC3B, UVRAG, ITCH, RUNX1, AKT3, YAP1, ABCC1, RNF121, PRRC2A, PTPRA, SCYL2, SEPTIN9, PRKCI
Column: main.nxml--Gene
Caption: in tumor metastasis studies and categorize the studies in terms of the circRNA functions (**Table 1**)  Summary of mentioned and supplementary circRNAs according to functions and cancer typesRGNEFPRRC2AAKT3TLK1FGFR1RPMS1CRIM1CYFIP2RUNX1LMTK2RNF121EHMT1CEP128GSK3βNSUN2HuRFOXK2ASAP1CCNB1SAK3SEPT9ENO1ITGA7YAPABCC1COL1A1MMP2TRAPPC6ANCOA3GLSSCYL2UVRAGHIPK3PTK2PTPRAFNDC3BDNMT1MUC16PRKCIPVT1ITCH

Paper: PMC7907675
